Source: Rummagene, which extracts columns of genes from supplementary tables. Genes are given as human symbols even where the study used another organism, and not in the table's order.

Genes (1776): TRA NFAT5 DRP2 PURA PDE8A CPNE6 FBXW4 PPP2R2D RFK UBQLN2 PCMT1 ELMO2 PLP1 NECAB3 KCNJ6 ARHGEF28 ZER1 ASPA DNAJC8 CATSPER2 GPATCH4 PDYN SNN ZCCHC2 CDX2 GAGE7 SEMA6C LIPE APOA1 TFPT RUNDC3A SPAG8 DNAL4 TMEM53 ZSCAN31 VCX2 NUDT3 GPR153 GSK3A CTNNA3 TMEM59L RABGAP1L PNPLA6 ATP6V1H LIMCH1 ARL1 FLRT2 ANXA11 PCYOX1L FNBP1 WNK1 CCDC87 GGA3 STS KCNA3 ECHS1 RAB6A ZFAND1 TMEFF1 GRK2 MPP1 PITPNB UVRAG ABHD14A GTPBP1 TRPM2 ME3 PIK3R1 NET1 CTIF SPATA2 IRAG2 CLASP2 EPB41L1 HERC3 DVL1 MMS19 PKNOX2 SCAMP1 FXR2 RAB3GAP1 SIRT3 ASB13 ENTPD4 MAGEL2 DSP WDR47 USP46 CNTNAP2 SOCS7 GRK4 HMGCS1 BCR MDN1 RABL3 SYBU CRTC1 TUBB2A PLK2 EIF4A2 PNMA1 NPY ESRRG CCDC85B CACNB3 AFDN SRPK2 MOAP1 SOX17 PRRG1 ADRA1A NDST3 BFSP1 GALNT11 HSF4 PDZRN3 MAG TOX SPIN1 FBXO2 USP20 SEMA6B PDE1B BCAS4 TCP1 ALOX12B RAP2A ST18 GNB1 EIF1AX LMTK1 SLC68A1 RGR CX3CL1 CYP4B1 LHX2 ZNF536 ATP5MG SLC25A4 VPS33B DNAJC6 MYOC PEX26 PRB1 CEACAM3 CRELD1 RUNX1T1 GABBR1 OGA CHST1 RPS6KA5 NDUFAB1 RANBP6 SETD3 FBXO21 PPP2R2B PRELP ATP7B CACYBP TLL2 HAPLN2 IMPG1 CRHR1 CNTN2 PRKACB LRP3 ATXN2 TERF2IP PCNT WSCD2 MLXIPL PATJ PEX5L ADH6 DDX10 DCAF6 KRT17 NDST2 RANGAP1 PPP1R1A BLTP3B GDF10 SMARCD3 GRIA2 CYTH1 TRIM44 HTT NR4A2 RHBDL1 FAM131B OPA1 ACTR1A RUBCN NBEA UNC93A AK5 HAGH MEF2A PTCRA GNPTAB RPP25 EVL TSC2 STATH NR1D2 FBXL18 GABRA2 GPR88 PNMT ASB1 FAM149A RND1 FBXO31 ARHGEF17 DOHH ARHGAP44 MAPK8IP3 MAPK11 KCNK4 WFDC2 SS18L1 ADAM22 RAPGEF5 LARP6 GABRG3 ALDOC TMEM160 ELAVL3 RAPGEF4 ABLIM3 RABGAP1 CACNA1C TBC1D17 ME1 USP14 DAPK1 APBB3 TUBGCP2 CYP2A13 SLC25A23 UBE2D2 PDK2 ZSCAN18 AKR1C1 SNAPC3 ESR1 PISD SEMA3B RNFT2 SLC6A2 EPS15 SBNO1 UPK1B ABLIM1 ATP2B3 APBA2 NCKIPSD CDC40 NAP1L3 DUSP7 RTN4 BCAS1 BCAS3 PDE2A REEP2 PPP2R5B PCSK6 GPR162 ZNHIT3 TLN2 PAOX HTR2C CELSR3 NCAPH2 USP5 LARGE1 CDK18 FBXL15 DYRK1A NDUFB8 NMT2 TSPYL5 CALB2 ARG2 TPM3 CRYZL1 FRS3 RHOBTB2 RNF6 WBP4 BCL2L2 TRAPPC2 CLOCK GRIN1 JADE2 MRTFB FAM149B1 TSSK2 DTX4 PIM2 DOP1A FUT9 NDRG4 TPD52L1 STAU2 PPFIA3 TECPR2 ADRB1 TMEM35A DAB1 KALRN NDUFS2 PINK1 GPRASP1 CAMSAP1 ST8SIA3 TCEA2 RAB27B FXYD3 LCMT1 NPDC1 SNURF GCC2 ANKRD26 DDX24 KIF3B NCAM1 SLC4A1AP TTC9 KLHL2 JMJD6 SCN5A SLCO1A2 PGRMC2 PDE1C FTCD STMN3 HK1 KLC1 KRTAP1-3 MAGI1 ARRB1 CAMK2A RNF123 PTCH2 SCD GNAQ LDOC1 SREBF2 CDK5R1 ENO2 SEMA4D CREBL2 PPP2R5C MYL10 LHPP SH3GL2 LZTS3 COX7A2L ACAP1 SLC17A6 ABCG4 SLC8A2 ENPP2 RBFOX2 XDH OMG ARHGAP33 VAMP2 ISCU ATP1B1 CDH22 CDC42EP2 PCDHA1 SLC18A2 ANKRD46 ATPAF2 MTMR4 AP1S1 MOG PLAA CDKL1 MTX2 KCNA6 DYNC1LI1 IL36A PRKCQ THRB CXCR5 GGNBP2 ABR SRPK3 ZMYM3 RANBP2 SULT1A1 TAL1 ATP2C1 HDGFL3 STXBP1 NME5 SCNN1A ATP5IF1 ADRA2A AMOT MYH4 SLC12A6 ANO2 SLC4A3 USP12 MYCBP2 ARIH1 PHACTR1 INPP5F KDM8 EPB41L3 RNF44 MYO18A OR51E2 KAT6B MAPRE3 SYN3 KLK13 PSG1 TOMM70 SNX15 FOCAD CD177 SHOC2 BEX3 ALDH6A1 DIP2C TUSC2 PNMA2 ABCA3 SUCLA2 HSPA12A RIMS1 HOXD1 GJC2 RANBP3 SPDEF SNTA1 CACNA1B INPP4A TMX4 USP25 ABCA5 NCDN LRRC20 EIPR1 UBB DUSP9 PPA1 CSTF2T TRIM3 NEU3 RNF8 CDH10 LRP8 MCF2 GPRASP3 PLPPR2 AGPAT3 KLHDC3 TIAM1 PPARGC1A RAPGEFL1 HSPA2 PJA1 AP1M2 AGAP1 GPC1 P2RX5 PRPF31 PFKM TLE4 BIN1 HSFX1 INPP1 PPM1A HPCAL4 ANKRD17 ADCY3 GABRB1 SLAMF7 CPN2 CAPN3 CAB39 HDAC5 MTUS1 SLC25A28 MAPRE2 FSTL4 ZMYND11 KIFAP3 SIPA1L1 PCDH7 HIVEP2 AGPAT4 TRAPPC9 MAPK1 UBE3B NECTIN1 PDIA2 PSIP1 SPTBN2 AVPI1 PICK1 CDK19 NDRG3 PIP5K1C TSLIG3A MUC5AC MAP4K2 GPLD1 TTC3 GYPE RALB CDK20 GAD1 PCBP3 RPS20 SUPT7L NSD3 TRIM2 PCNX2 GOLGA1 EFR3A PER3 VAPB GRAMD1B RPS6KC1 DAGLA B9D1 LRCH4 ATP6V1D PSMD11 DHCR24 NECAB2 NUDC PNPLA4 NOLC1 KCNIP2 OGDHL MAOA FLT3 DLG1 SV2A NDUFA10 SLC1A4 SULT2B1 GRINA RTN3 STAM BAIAP3 SCN10A CAMK4 RAB2A PITPNM1 KPNA1 MOB4 CELF3 ATP2A2 UNC13A CBX7 HMOX2 EML2 PTGER3 SKP1 MAPT CDC42BPA PITPNA SLC27A2 ZDHHC17 SATB1 EIF5 ENSA APBB1 CAMKK2 NPTN ATP10B SLC13A3 CPE NPAS2 SH3PXD2A ZC3H15 MRAS CACNB1 DBP LDB1 OPTN SUSD4 TSR2 KCNA1 PCSK1N ETNPPL NRXN1 PPP1R13B USP27X NOS1 SYT17 RIMS2 ATP6V0D1 ACO2 OTUB1 NFYB GATB EFNB3 ARHGAP32 LCN2 PTK2B ARPP19 DLGAP2 HDDC2 ACSBG1 RPL35 MAP6D1 LIN7B HRH3 NKAIN1 SLC30A9 CACNA1G CYP2U1 ISCA1 THRA MTMR6 LSS ATP10A WIZ SBF1 AKAP6 KRAS NOMO1 ST6GALNAC5 PTPRK RAB15 TPPP CCDC6 NDEL1 CGREF1 FOXO4 CTNNBIP1 CADM3 CYFIP2 SMPD3 ANTXR1 NDUFV1 PIAS1 RUNDC3B PDZD7 TESC PCLO WDR37 R3HDM2 LGI1 AP2M1 PEX16 STARD13 TCEAL2 RNF43 ZFYVE9 ACYP1 KCNC4 GP1BB PAIP2B USP11 CLSTN3 ANK3 MEGF9 GABARAPL1 PRRC2B PREPL ART4 ACOT8 SLC25A14 POU6F1 RAB26 COPS8 TSPAN5 PIP4K2B UBE4B KCNK10 MAFG PSD SPTAN1 TUBG2 PEA15 SLC10A1 KIF21B CAMK2N1 HOOK1 ADAMTS8 ATP5F1C SGSM2 MTMR9 ITPK1 ANK2 NRGN SFTPA2 CLCN6 GFRA2 RIT2 DLK2 LPCAT4 WNT7B CALM3 MAP3K12 WAC ARL3 TRAK1 MBOAT7 ATXN10 PRKCE MYO5C MEF2D DUSP26 NBL1 OPRK1 GDI1 OAT HMGCR ANKRD55 GHITM UTF1 SLC7A10 TBC1D9 ATP2B1 PEX11B SNU13 KIT RNF11 KIF5C RETREG2 PRNP PUM2 STK24 PLPPR4 RABEP1 CYLD AP1G2 SCAPER CYB561 ANKRD45 ACTR10 NOX1 CNGB3 SUZ12 NSG2 SERINC1 BBC3 LRP1B KPNA6 ANXA7 ADO NDN MVK DRD5 ADCYAP1 WBP2 RGS12 RERE SLC25A44 KCNG1 EGFL7 TUBB8 STXBP6 TOM1L2 DCTN1 DDAH1 KCTD17 NRXN2 GPR143 FEZ1 FA2H RGS20 FABP1 COBL DOK4 IFT122 IQSEC3 RHCG GRIN2C PDE4A SPTB SHTN1 DNM1L CHRNA7 JAG2 AGAP2 SULT1A2 CNP PER2 ZMIZ2 DHRS9 OTUD3 PTPA TMEM144 MECP2 ATP13A2 DENND10 GRM4 PAIP1 ZNF142 SNAPC5 PDXK KLHL3 MAN2A2 IQSEC2 IPO5 SLC12A5 IL1RAPL1 MGLL CHN2 BAP1 SLC3A1 PARP6 CTNNA2 ARFGEF2 WDR48 CDS1 MGAT3 OXCT2 SEMA3G TMEM183A STX7 DZIP3 RPL15 CDKN2A FUT1 FKBP4 TCF3 KCNMB2 CDC42BPB USP7 VDAC3 TUBGCP4 REEP5 FEM1B UBE2B PSMD1 CSRNP2 CLDN11 HARS1 ECPAS CYRIA TUB PENK TSPYL4 GAS7 PML ATP6AP1 PEG3 FGF13 ULK2 LPIN1 DUSP3 RAB11FIP2 IP6K1 SCN2B CRY2 TMC5 VPS26A KIAA0232 FBXO34 PCSK2 WASF3 EIF4ENIF1 RNMT DCAF11 TERF2 TFAP4 PLEKHB2 FHOD3 YPEL1 ASRGL1 PGRMC1 RUFY3 MAPK8IP1 PFDN2 MKRN1 OSBP2 NAV3 MLLT3 LRRC47 YPEL5 LGALS4 MYH14 SPTLC2 CD200 RPS6KA4 RAB40B SUN2 CA7 DLG2 MPHOSPH8 GNAI1 STOML1 APBA1 SMARCA2 SMAD3 VAMP4 HERC2 WDTC1 PPP1R2 MSL1 MAP1S PLXNA2 AASDHPPT DNAJA1 PTPRM DCUN1D1 PFKP MAP1A SFXN3 RYBP ELF3 TMCC2 TUBA8 PRKCI TRIM23 BEST1 GNAZ COPS7A PCDH1 MAP1B MAPK3 GPR21 CDKL2 KRT5 ATP6V1E1 THY1 APOO KCNH1 MAPK8 TSPAN7 FDFT1 HSPH1 SPO11 APLP1 DGKZ NKX3-1 PUM1 CLUL1 SNCA ADGRD2 NEBL NCOA2 KATNB1 CAMTA2 ATP1A2 FTO KLK10 GNAO1 LRCH1 SLC16A7 CUL2 RGL1 PTGDS OVGP1 IDH3A SYT11 GDPD5 PI4K2A TMEM14A ALPG FAM50B TYRO3 RAB40C BSPRY GRM5 TESK2 CHMP1B GPHN ENTPD6 ATP8A2 CACNA1S RB1CC1 ZIM2 EIF4E PCYT2 PTCD2 TMEM184B CNNM4 MBP RPS6KA2 PDHX NDUFA8 S100A1 GRIN2B MXI1 FIG4 WWP2 PDS5B GRM2 AP3S2 SORBS2 WSB2 ZNF710 CFAP74 CNNM2 KCND3 JUND SFRP1 ABHD10 DPYS NPAS1 CPLX2 SLC9A6 PIP5K1B USP15 PORCN PLCH2 SOX10 RXRB RGS14 HIP1R SAP18 RPRM LMO3 ENOX1 EZH1 NAPA LANCL1 SLC6A1 SEMA4F FGA SLC17A4 MPP2 MATK FGFR2 NOMO2 SHANK1 TSPYL1 SYNE1 URB1 ADGRL1 EFNA3 CAND2 CLTB FARP2 HTR3B CDC14B CADPS UGP2 NOVA2 CLIC5 TRIM48 EMX2 PLCB4 SIRPA GRIP2 PRKAR1A VPS37A DOCK9 DEPTOR FBXO41 ERMP1 DIPK1A SLC6A13 TSC1 NDRG2 INSL3 DPF1 SYTL2 MAPK6 PIP4K2C DRD1 OTUB2 ACVR1B RAI2 CALCOCO1 GUCA1A TNFRSF25 AKTIP CHAC1 ESRP1 CA4 PDE4DIP JPH3 HCN2 AKR1C2 SH3GLB2 NRSN2 MAP3K10 PIN1 TMOD2 SPIN2B PSG6 DLG3 TCF25 CRH HIF1AN BLCAP SCN1B SELENBP1 SPOCK3 ZC3H13 UBE2N RTN2 ABCA2 ADAMTSL2 ADGRB1 TEX2 MATR3 SLC6A20 EXOC3 ATP8A1 CNTNAP1 SLC1A2 GALT HSPA4 TULP4 SNX27 DEAF1 MBNL2 SGSM3 ZCCHC14 ZBTB18 PCGF3 SSTR4 ANKRD28 EFHD2 PAQR6 EXTL1 KIF3C KCNK12 MTMR2 RS1 AKAP11 MOBP CYLC1 OXR1 NTRK3 INPP4B PAX2 KCNJ13 ZFYVE21 TP53I11 FOLH1 MYO9A SLIT3 TF EPB41L4B RALGAPA1 ADAM11 CTBP1 CLN8 SFTPC AUH TRIM46 RALGPS1 SLC24A2 SGCD PRKCG WHRN USP48 MADD CACNA1D KLC2 ATP6V0C VTI1B RHOT1 PARG KCTD13 KCNN1 RGS11 IDS VILL MPRIP ITGA2B QTMAN ZBTB7A CLIP3 NRG1 PIK3CB LRRTM2 SIK2 PALM AP2A2 SORCS3 MAL DENND4B PRSS2 G3BP2 ALDH5A1 SLC4A8 CRIPTO GDE1 PAX5 AGTPBP1 KCNH6 ARFGAP2 NIPAL3 ZFR2 MFN2 ARHGEF12 NMT1 P4HTM ATRX STIM1 TUSC3 FAM53B HTR6 MECR DDX25 HPS1 MYT1L SLC16A8 SGMS1 SLC66A2 KCNAB2 UBE2J1 TMEM63A DNAH17 GRM7 CLTA CRYGD IDI1 RPLP2 RAPGEF2 ATP6V1A WNT2 CERT1 PCDH9 UNC5C GFOD2 YWHAB DBNDD1 ELK1 RFPL3 CHRD MRPS30 NUDCD3 PHF2 ACSL6 NDUFS1 RASL10A PLA2G6 CYRIB PTK2 TCEAL1 R3HDM1 ROCK2 ASIC3 TEK ADCY2 RASA1 CNNM1 KCNJ12 ALDH3B2 ANKRD34C VPS53 SRGAP3 PLD3 NCS1 PCDHB1 RAB22A MDH1 RAPGEF3 ELP1 HR C2CD2L DDHD2 DCAF8 NOL4 CIDEA PADI1 NISCH PRH2 SLC1A6 UBL3 SLC22A17 LRTM1 IL11 TOX4 PLXNA1 SERGEF ANKRD2 KCNMB4 COX6C B3GNT4 NOP14 SENP5 TACC1 PAPOLG PTPRS AAK1 TSPOAP1 TRIM37 PTPRB SLC23A2 RIPOR1 SPINT2 ASH1L CCDC28A RAB11FIP5 RETREG1 VPS13A ABCB9 PTPRR FAM131A POU6F2 PKP4 SELENOW HRK NNAT SLCO3A1 FOXJ2 AFTPH DGKI TM2D3 FXYD1 UBE2L3 MCF2L DLG4 GRSF1 ANKS1B HCRTR2 VPS13D ATMIN BRSK2 LY6E TTLL7 DCLK1 PPFIA4 GBF1 JCAD NR2C2 PRKCD PHLPP2 CLDN10 MAP7D1 ADARB2 TP63 RNF187 CHRM5 QDPR PITRM1 MAGEH1 CCDC92 SMAD7 SNAPC4 FBXO9 LRRK1 GPD1L PGBD5 NGRN FKBP1B PTPN4 LARP1 ADD1 COQ3 FZD9 EEIG1 RUSC1 DRC11 CHD3 CERS6 SIGIRR SCGB2A1 FAM234B SNPH COX4I1 NRIP2 TPMT PPME1 ACTR1B LRPPRC NR3C2 UGT8 PAAF1 RCE1 TMEM151B UQCRB DLGAP1 DNAJB2 B3GAT1 SLC2A6 PPP1R7 HERC1 ZNF771 MADCAM1 FAAH ANO3 CLSTN1 CDK17 ANKH RTN1 KCNA4 BTRC GREB1 LDB3 ARPP21 PLPP2 CEP68 NDUFB2 SLK GRIK5 GRPR TOGARAM1 ZDHHC14 DYNC1H1 PRDM2 USP2 SCG5 UBE2I SCAMP5 TSPYL2 MID1IP1 MMP17 FCHO1 PGAM1 PPP6R2 N4BP2L1 CAMK2G CCL19 ABHD6 RTL8C CNTN6 GAD2 MUC16 HOXB1 AP4S1 GAGE6 NCOA1 TOP3A PRKACA KLK5 LRRC49 RRAGA PLA2G4C CASD1 ATF7IP2 RBPJL PPIP5K1 FKBP8 CAMTA1 NRXN3 CBX6 SLC4A7 EMX1 SEL1L ATG13 ARNT2 ITFG1 SLC22A8 CEP170B PIAS2 TSC22D2 GJB1 CDC27 ARPC5L MGST3 MNT MORN1 KLK11 PFDN4 CAMSAP2 PEBP1 SIPA1L3 KLK6 TOMM20 ALDH2 ROGDI GNG13 PLLP KCNB2 AJAP1 ABLIM2 BAG1 TRIM17 HHLA2 GRK3 CELSR2 KIR3DL2 KIFBP SLC9A1 SEMA4G PLEKHM2 PIP4K2A TCFL5 FAIM2 MAS1 MPL UBOX5 ACSL3 TACSTD2 CDK14 HTR5A CAMK2B KIF1A MICU1 NF2 GALNT7 CHN1 ADGRB2 ANKRD12 BCL11B RTF1 ARHGAP26 GLUD2 WFS1 STUB1 HCFC1R1 MARF1 UPF2 BTNL3 CPEB1 HBS1L KIF1B GLCCI1 DGKA COXFA4 MARK2 CPLX3 DIXDC1 PDPK1 CACNA1I WASF1 ABRAXAS2 NSMF PARD6A DAPK2 WWC1 SLC17A2 RYR1 OCRL ARHGAP35 NTSR2 SLC30A10 BEX1 TCF20 ATP2C2 MAP7 L3MBTL1 TRAF3 SC5D GIT1 RHOF ABHD8 DUSP8 PLCL2 LLGL1 ASPHD1 LMTK2 ADRB3 BEGAIN FAM20B PTH2R DUSP2 HTR4 IL1RAPL2 PPP1R12B GPRC5B PPL BLTP1 TNK2 ARHGEF11 PFN2 GNAS TIMM17A MAST1 STAR HTATSF1 HTR3A NEUROD2 TTBK2 MSRB2 SOD1 PRAMEF6 OSBPL1A DNM1 MPPE1 AMPD2 MSC CNGB1 ZNF248 SMC1A H2BC15 ARL8B SERINC3 SNTB2 CELF2 PPP1R26 RUSC2 SRP68 ARF3 MAP3K13 FMO1 PTGES2 DDA1 FLRT1 KCNQ2 ARHGEF4 MINK1 MTMR7 ADAP1 GAK GABRA4 WNT2B S1PR2 VPS4A ATG9A DKK3 AFF2 CYP1A1 PLIN1 MAP3K9 PPP3CB ZNF236 RAB14 ACSM1 GUCY1A1 RASIP1 SOBP SEH1L ATP9A DBNDD2 GH2 PPP2R5D IQSEC1 RERGL MGAT4C CCP110 GRIA3 KLHL26 SH3BP5 DMXL2 ANK1 KLHDC2 FOXRED2 MEF2B ITIH2 SYNJ2 NEURL1 MPP3 PTGDR2 RASGRP1 FASN SLC25A12 PC CDH9 PDZRN4 MAP3K15 PPP1R9A SSTR2 SPOCK2 KCNMA1 ULK1 SNCG FBXO40 RASGRP2 DNAJC12 C2CD5 GRM3 CCDC25 TNP1 ZMAT4 LMO7 CBFA2T2 EFHD1 YWHAZ SPTBN4 PDHB GAGE4 SRD5A1 SLC41A3 RELN PSD3 TRIM8 DIO2 BSCL2 DOCK5 SPTBN1 AQP3 BRINP2 NUDT4 PIGZ DSTYK NKRF MMD SIN3B FRMPD1 TYR HBQ1 RNF103 ITSN2 CYP2E1 NIPSNAP1 ADRA2C GCNT2 CRLF1 BDH1 APC THPO CLTC WDFY3 GNAL SLC7A8 ASTN1 B4GALNT1 SYT5 RNF111 TGOLN2 INF2 RAP1GDS1 APPBP2 TEX13A ACOT7 SEZ6L IPO13 CISD1 ERBB4 MARK4 SNAP25 INPP5J SIRT5 PJA2 SLC7A4 MTCH1 FRY TACC2 ATP6V0A1 BEX4 PTPRO EVI2A CPNE7 HABP4 B3GALT2 STK39 BABAM2 ACACA MAPK10 NR1D1 PPP3CA ADGRB3 PAFAH1B1 CCSER2 EDA RGS5 HSP90AB1 TOMM34 LGALS8 ALDH8A1 RREB1 DYNLL1 ZNF215 PPP1R3C BTBD3 STK38 ENPP4 ADCY9 UROS STMN1 SFTPD KCTD2 WIPF2 SLC6A12 ATXN1 ADD3 GRIA1 THTPA SLC35E2B PTPRN2 VAMP1 BHMT KLHL18 LETMD1 SLC1A7 APOA4 LUZP1 CACNA1A AHI1 DNAJB14 HPCAL1 TBC1D13
Column: pone.0020826.s002.xls-Table_S1A-Gene_Symbol
Caption: with false discovery rate (FDR) = 0 was used to identify 2,501 over-expressed genes (**Table S1A**)  Genes Differentially Expressed between the Outlier Cluster and the Remaining GBMs. Relative fold change values computed using 2-sided significance analysis for microarrays (SAM) with false discovery rate (FDR) = 0. Statistical significance of categorical annotations computed using the EASE score (adjusted Fisher Exact Test). 1A: Overexpressed in the outlier group relative to the remainder. 1B: Underexpressed in the outlier group relative to the remainder. 1C: EASE analysis of overrepresented categories in the overexpressed genes. 1D: EASE analysis of overrepresented categories in the overexpressed genes. 1E: Overlap between differentially expressed genes and categories in the outlier group and those identified in a previously-described GBM expression fingerprint with putative relationship to the survival phenotype [8].(XLS)  Click here for additional data file

Genes (1968): CETN3 PFN1 ATAD2B RO60 CARD8 ALG13 SNRPA PDLIM1 PHC2 RHOQ TEX10 TMEM168 F11R PRIM2 MRS2 NVL RASSF1 TSR1 SGCB BID RBL1 TIMM44 IKBKB MANEA DEGS1 CDH11 NUP98 IFRD1 FANCF MCM4 MAT2A UBAP2L ARL17A ACO1 UTP20 GTF3C2 RIN3 ARL5A PCLAF NPM1 H3-7 PCDH12 GPATCH2 HIP1 HNRNPU GEMIN4 AKAP13 PKN1 DBR1 RINT1 ZMYM1 ENG TFB2M BAX LBR CHPF RNF40 FHL1 RSL1D1 MRPL3 CSTF1 PSMB1 DDIT4 FDX1 CYTIP KDM3B LEF1 SGSH MBD2 RPL39 RRAS2 INTS12 LMAN2 NCBP2 RBM4 FTSJ1 HSPD1 NUCLEOLIN ZNF410 DDX19B A2M EFEMP2 POP5 KRAS ACTR3 BLMH PBK GOLGA1 NOL11 CORO1B SDF4 RBM22 ABCD3 PHKB WDR18 MAK16 MAPKAPK5 TMED5 CDCA3 PTK7 GADD45A STK17A ENPEP TGDS ZNF136 TXNDC15 GATAD2A RPA2 LAMP1 BBS4 CTNS PRPF31 HOXC6 DARS1 TMEM165 GPX1 SLC24A1 PHB2 PCTP EIF1AX BMP2 CAVIN1 PGK1 EIF3B LYPLA1 IPO4 ZDHHC18 IGFLR1 ALG5 ATG12 PCSK5 NOD2 DVL3 P2RY1 VCL OXTR CBLL1 EIF2B1 GPN1 ACOX1 CASP6 WDR43 SRGN NFATC3 ODC1 AATF WDR45B POLR2G BAZ1A BAZ1B EIF3G CKAP2 TBX2 STIL HADH ECI2 GSTK1 DIMT1 RPAP3 PCDHB11 METTL2A MYOF ZFP36L2 UCK2 BACE2 ETF1 AP4M1 BTN3A2 TLE3 KATNA1 SF3B4 HDHD5 DPM3 NAMPT CSPG4 GALNT2 IDH2 THOC1 NNMT SNRNP40 EEF1AKMT3 CTDSP1 SLC16A3 PUM2 STK10 ZNF84 MACROH2A1 ANKRD10 ZNF143 PXDN IER2 POLE2 SERTAD3 CTSB NME2 ATP10D HDGF UCKL1 FUBP3 QTRT2 HFE FBL NCBP1 DHRS4 WDR77 UNC119B TXLNA CHEK2 ABCF2 REEP4 METTL3 DONSON DDX18 CXCR4 UIMC1 PPIP5K2 PXN GUSB WIPF1 CBY1 RFC4 VEGFA SSR2 BOLA2 WDR70 PRDX4 LRIG2 KNTC1 LOX ZNF22 SIAH1 HADHB CAD CCDC59 EIF3D GALNS CALCOCO2 FNDC3A RPS15 ZNF12 CA12 TRAM1 STAT1 SLC31A1 PDIA5 MCM5 DAP GPHRB TTC27 ZNF44 PSME4 AR SLC37A4 WARS2 WIPI1 DDOST UBA52 METTL4 BCL2A1 RACK1 BAIAP2 ENTR1 TRIM28 RBM28 RPS10 NUFIP1 BUB1 RBM39 TRIO ARFGAP3 ZDHHC4 TRAPPC2B PSMG2 FLNA KCNJ8 TLN1 AUP1 KHSRP AHCTF1 CCDC102B CNOT2 PPIE EVI5 TCTN3 HNRNPUL1 CEP43 VWA5A TREM1 SOD2 PPP1CC PODXL DAP3 ACLY WDR1 METAP2 TFG NOTCH2 EZH2 PHLDA1 OBSL1 E2F5 EIF3F TMED10 BBS10 ZNF277 NEDD9 POLR2H GALNT1 SLC39A7 NUP43 EEF1D APOL6 ARF4 SPAG16 ACOX2 BCL2L13 FNBP1L MTHFSD ZSCAN9 RPS13 KCTD5 CTPS2 NSUN5 EIF5A UBE2A RBMX2 RPL13 DDX39A POFUT2 DCHS1 CCNB1 RIT1 ELOA RPSA NUDT21 CCNA2 ID2 PLIN2 LGTN TRMT13 PTP4A3 APBA3 PRKAR2A RPL13A NFKB1 APAF1 CDC73 CLCC1 PLK3 CNOT6 EIF2S3 RGS16 ACTN4 PBX3 TEX261 CLPB RPA3 FASTKD4 ATF4 POLR2J3 APOBEC3C ITGB8 MPST DHX9 CRK WDR73 DLGAP5 CCDC93 CDH6 NUP85 RPS6KB1 CENPU MGP LRCH3 ALG9 SLC39A6 HADHA ASCC2 PDIA6 WRAP73 SMC4 KIF4A SRSF11 GAA OXSM RRAGC UTP14A SRPRB ANAPC10 PRKDC TMED2 LSM2 RER1 TBXA2R RYK NCAPG2 CCNE2 DNAJB1 KIF11 ZMYM6 DOLK HJURP ERGIC3 CEBPG RPS9 RAD51 CEPT1 HSPA5 TMEM140 COL4A2 HSPB1 ERI2 XRCC4 ORMDL2 FCGR2C GMPPA NUP107 ABCC3 SKIC8 H1-2 APRT BTN2A2 CRIP1 NUSAP1 TPM4 FKBP14 ESPL1 PTN RSU1 MKI67 PLEK2 MTDH CCT6A SSR1 DHX40 NELFCD PLVAP STX18 NONO SCAMP4 B2M PIK3C3 BGN SF3A3 H2AZ1 SDHD UBE2D4 SLC35F2 HEG1 CEP57 COMT SMARCA5 NOP14 COPZ1 EML3 LARP4 HMGN4 TAF1A MRPS16 DIABLO COPB2 POGLUT1 RRM2 CUL4A HBP1 NAT9 SMN2 PIGC GGCX TEAD3 LAS1L NAP1L1 MR1 CRTAP SKP2 ZNF200 MGAT2 SH3GL1 RMI1 DPP3 GINS3 TCN2 ERP29 SNX1 ARF6 LOXL2 NAA40 SCAF11 CSK LUC7L2 NIPSNAP2 SLFN12 NPEPL1 RBM34 KYNU PWP1 TRIOBP PGLS CDYL ZWINT BIRC5 IL32 WDR3 ARFIP1 SHMT2 SHLD2 SLC25A15 PPP2R1B RXYLT1 PNN SPG11 UBE2L6 WDHD1 EEF1A1 RPN2 DRC9 ZYX FLNC HACL2 VARS1 ECT2 MAGOH ZNF24 SLC33A1 MFN1 CLP1 AMMECR1 C5AR1 RPS21 EIF5B IGF2R KEAP1 IL10RA RABEP2 SLC3A2 FNDC3B BRCA1 RNF216 TFDP1 MALT1 PCBP2 PLK4 RPL15 KRIT1 THADA ATF1 TRAPPC3 LSM1 UNG UBE2H DENND2B FZD1 SUPT20H WDR26 RPL7A URB2 PRPF4 MAPRE1 MTCH2 SOX12 CRCP DNALI1 PIGO NCSTN DENND2A IL13RA1 GTSE1 RPL18A USP39 KPNB1 ARHGAP17 UBE2C TNPO1 UBE2J1 CDKN3 PSMB4 SERPINB1 ITGA4 HNRNPF CPSF6 SAR1A FLVCR2 SS18 GTF2A2 SETDB1 DTYMK PAK1IP1 CD44 ZNF3 KDELR1 ILF2 PLK1 PSMA7 XRCC5 STAU1 AGPAT5 FHL3 EIF3I HS1BP3 FOXD1 SERP1 H2AC18 MIS12 SPIDR PGF NEDD4 ZBED1 GPX7 ARPC2 TCF7L1 HRH1 ZNF43 TMEM161A CCN1 SNRPD1 MFGE8 SMAD5 RECQL CEP76 PSMF1 TPR YTHDF2 TEAD4 RPN1 PIBF1 DPY19L1 MRPL13 AK2 STAG1 SRSF3 HIF1A SP110 RAP1B IVNS1ABP GNL2 CNIH1 CALU CPT2 PELO KLF6 HNRNPA2B1 SLC35D1 QTRT1 IL1RAP UTP6 TP53 CKLF PGM3 CASP1 NASP HELLS BCL3 HMGXB4 PDSS2 YIPF3 BTG1 RAD54B POR ETHE1 RCC1 WNT5A HSP90B1 NFATC2IP MOSPD1 RELA LAMA5 BTF3 PRKD3 ERAP1 ROCK1 WRAP53 CLN5 HSPA4 PRPF40A PLSCR3 SSRP1 NADK INTS7 SMC5 PARP12 POLD4 PDGFRB FOXM1 UFD1 KIF18A CD68 ZBTB1 PSME1 CARHSP1 COL6A1 DHX8 LAMTOR2 IFT20 CYFIP1 HDAC3 DDX31 PAPOLA SNRPG TMCO1 STYXL1 RAB22A MCM3 GLA E2F6 ELF1 GABPB2 BUD31 CANT1 HMMR LAMP2 USP18 HLA-G SRP72 ILK LIN7C EED PSMB2 FTSJ3 VAMP4 MFNG MYO1C SNRPC TMED9 WSB1 COXFA4L2 REV3L MNS1 CIB1 CRY1 HYAL2 PRP4K CDK4 HNRNPA1 GATAD1 ATP13A1 MEMO1 HEXA ATP5F1E LIG3 F2RL1 CYTH4 RPS14 MYO1B TAF12 FAIM SPCS3 CTR9 MOGS WASF2 IFT56 TIMP3 OS9 CTDNEP1 DNAJB6 KPNA2 BANP P3H2 ACBD3 DTL IFNGR2 NIPBL ZBTB25 DCLRE1B PIGT CAPRIN1 SLC15A3 RFC1 COL18A1 RPL26L1 CDK2 ATP13A3 SEC31A HSPA13 DUSP11 TDP1 ETAA1 SLC12A9 CALCRL PDS5A PTX3 TMEM106B MAP3K14 CHST12 GCN1 BTG3 AEN NUBP1 SYNCRIP TRAM2 TRAIP TSHZ1 CD320 LRRFIP1 PRPF38B MT1X LIN37 RPS5 PGAP6 APEX1 FKBP1A TMEM51 TPM2 RPS17 MLEC NCAPD3 CDC25A SMURF2 NCAPD2 MTFR1 NCF2 PXMP4 SCAMP2 FAM32A PMM2 EIF2AK1 PDPN TMEM147 SMCHD1 ISG20L2 SSBP1 DAB2 RBPMS DNAJC10 TTC4 PCOLCE RAB20 NEU1 RNF138 PRKD2 SLC25A1 MPZL1 P4HB STAB1 SAT1 CDK5RAP3 SNTB1 RPS2 TGIF2 EXOSC8 NOP10 IMPACT CD151 SOCS1 RAP1A HEXB RBMS1 TOR3A EIF4A1 RPL18 COPB1 KCNE4 EIF4E SREK1 BPNT2 MED28 CNPY3 MCM2 CDK2AP2 RPL11 PUS7 NXT1 PEX12 NEK4 SLC35A2 TARS1 SET ELP4 AURKB GMIP ARAF SMARCD2 BTN3A1 PPP4R1 LSM5 DYRK2 MCAM SLC4A7 NKIRAS2 TMEM39A CENPN CD58 TNIP2 BUD23 RIOK3 SLC39A14 RBBP7 SAMD9 CPSF4 PLAT RAB8A HNRNPA3 QKI RPL29 CAST TANK SMARCE1 YBX3 TMPO MAD2L1 FADD GINS2 KARS1 LAPTM4B FBXO5 EWSR1 NUP62 SLAMF8 TM9SF1 NUDT1 ASXL1 CRYZ ADGRL4 IGF2BP3 ZNF586 HNRNPA0 HMGN2 RFXANK VSIG4 GSPT1 KLHL7 ALG8 MRPS12 PRORP ITCH RHOBTB3 GTF2E2 AQR NOL8 H2AZ2 MCM6 DDX3X ZNF93 PRR11 SFT2D2 ZNF282 UXT SH3BP2 CEBPD CELF1 SLC30A5 TROAP ASTE1 SOAT1 EIF6 RPL10 IQGAP2 UBE2I CBX3 KIFC1 ZNF268 NSD2 SMAD4 NUP88 RGS19 MAPK7 TSEN34 POLA1 TM4SF1 FANCE NRP1 SNX7 RRBP1 RIPK1 DECR1 TCTN1 DSCC1 YTHDF3 PROCR LSG1 POLG2 TXNDC5 HNRNPR GCC1 NRF1 PRRC1 DDX52 TNIP1 BNIP2 ECI1 SCNM1 KBTBD2 MAPKAPK3 ZNF140 AGFG1 MRPL42 TES TWF1 KDM3A PAICS PRSS23 SCAMP3 KDELR3 ALG3 ZNF672 CDC42SE1 TCF4 MRPL23 INTS8 SSB IGFBP5 ERP44 MYCBP PRMT3 MPDU1 UGGT1 RRP15 NOP56 RAB27A CDC5L TCIRG1 SND1 RBL2 SNRPB GAR1 MXRA8 RUVBL1 GNPDA1 INVS MRPL11 POLD3 EIF4EBP1 RPL19 FBXL12 MAML1 TMBIM6 TBCCD1 COL4A1 NOC3L TMEM106C PLAUR IFIH1 RFWD3 SLC39A8 HSPG2 ANGPTL2 POLR3D H2AC17 RPL30 SRSF1 CBFB SLC10A3 SAP30 NUP42 ITGA5 MMP19 KANK2 PTTG1 PAIP1 BCHE CDC20 CENPE PDIA3 ETV1 APLP2 DNASE2 ASF1B GMFG ARPC5 NOTCH3 NME7 SLC52A2 SORD TYW1 PPCDC TRIM14 DNAJC2 MYC UROD RCBTB2 TOM1L1 ZNF394 PRIM1 IL6ST RPL28 SERF2 STC2 MORC4 CLPX HSPA6 TRAFD1 DKC1 HMGB1 ATP6V1G1 PDCL TAF11 RPLP0 NCAPG TBCA BUB1B PPIB MCCC2 IL15 OLFML2A LTF NCK1 CNIH4 BET1 LRRFIP2 ADPGK TUT7 ZZZ3 SEC24A ABCC4 LBH ZNF426 TFEC DPH5 PTBP3 TMEM43 ASPM LMNB2 CEP135 ADAM12 YY1 SF3B3 SMS MED17 CAV1 AP5Z1 GRN HILPDA DDX47 TRMT5 MORC2 B4GALT5 CDKN2C PLAGL2 HMG20B PSMC2 FAM120A CLPP ZNF227 CFLAR SNRPB2 PAK2 RND3 PIM1 TRIM21 U2AF2 MYL6 RALA NUP214 UNC45A CENPF DHX15 EIF2AK3 GLS GEMIN6 SCLY SIGLEC7 POLR2D TOP2A HSBP1 STAG2 MRPL19 RAP2C RCN1 PPM1G HPSE EVC GLIPR1 MFAP3 NSL1 MCL1 MIPEP AFG2B CDCA8 ZCCHC4 DOK1 TIMP2 EHD2 AIMP2 TSKU SLC4A2 CLN3 NOP16 ZNF551 SYT11 DERL1 ACOT9 GNPAT HLA-C TRRAP REXO2 URM1 LPP MRPS14 LMNB1 GANAB SQOR CDC25C PPP4C SOCS2 MAP7D3 AGO2 CD248 KRT10 SUMO4 RWDD1 CDC42 TTC23 RIPK2 GALNT7 EMC8 MELK TMEM131L EFNA4 HEATR1 SMARCC1 APOC1 CDH2 ETV6 TOMM70 ITGB5 MOB1A TAF2 HEY1 COG5 RPL12 PABPC1 DCLRE1C DSN1 SIL1 EIF3M TIMCC TK1 FLII SNRPE SPDL1 FKBP15 RARA COL5A1 FGFR1 MYO9B RAD50 LRRC59 MRM2 TYK2 RIOK2 MICALL1 NBPF15 SSR3 RCOR3 IRF1 GARRE1 TAP2 DENND4C BFAR C1GALT1C1 CTSL MXD3 CASP2 CDS2 KIAA0040 GNL3L PHTF2 SLC25A13 FLAD1 CSTA CHSY1 RAD23B U2AF1 COQ2 MAFB ATAD2 CAV2 GGH GMFB RPL10L H3-3B LMF2 MGAT4A PHF10 PDCD6IP RAF1 PPP1CA DDX56 HMGB2 CKAP4 SOX4 KHDRBS1 GTF2IRD1 POLE3 ASAP3 CAPZA1 CEBPB FASTKD2 PIGF ZNF266 TCF3 H4C15 SRBD1 JUN RPL35 FUBP1 TIMELESS CD81 ZNF45 EXO1 BCL6 SF3A2 FERMT2 TMED3 UBR2 TLR2 HOXA5 CASP3 PKN2 CERS2 FKBP10 HPS5 EPHB4 DDX49 POLR2F DDX27 ABCB7 CHEK1 TMEM208 HOMER3 EMC6 APH1B NEK2 CD48 ECE1 CDC23 PDLIM5 RPS4X ZPR1 EFNA1 MOSPD3 CASP4 PKMYT1 TIPARP PPP1CB TCF7 RPS18 DUSP12 BRMS1 CTNNBL1 CYP20A1 SCP2 AASS MAP2K3 BPGM CSNK1D GNAI3 RFX4 ELF4 SP3 TMEM33 RBM12 HAS2 EDEM2 G3BP1 SYDE1 TMED7 RPL17 ATF5 NME4 CLEC5A TM9SF4 TTK HUS1 MSH6 ADAM9 RPS11 GPR107 CTNNAL1 ELOVL5 RPS19 BMPR1A FAM86B1 SLC38A6 KRR1 MPHOSPH9 SERPINH1 SPG21 CCNB2 SMAD1 CCDC15 MANBA RUFY1 EI24 NUP205 CHCHD2 MSH5 AURKA FCGR3B ADAMDEC1 GYPC SLC35A3 OSBPL3 DHFR FANCI FJX1 NID1 BZW1 POLD1 SHOX2 RIC8B USP3 SSR4 PIGG CHFR TDG RCC1L YKT6 LMAN2L SLC11A1 PTBP1 NADSYN1 ADSL TOP1 TTF2 LEPROTL1 ACTB DNMT1 EN1 COPS6 GPR161 LAPTM4A ATP1B3 GNAI2 ZNF107 RALY TBCE MSX1 POLD2 ESM1 CREBZF TOR1AIP1 TAPBPL NECTIN2 CSNK1A1 WDR12 EXT2 OAS3 LRRC42 PLXNA3 ARL2BP P3H1 SYNE2 MT2A TOR1B ARL4C TAX1BP3 SYPL1 UGDH ARID5A NUP188 PDAP1 POLR1E RPS25 ZXDC BMP1 THOC2 SNF8 SNRPD3 SEC61B EIF4A3 MTCP1 ZFP37 GNB2 REPIN1 SLC25A24 NSMAF RAD51AP1 GFER NAA10 DTWD1 GPC1 NME6 PNO1 SLC2A4RG GLT8D1 MTHFD1 P2RX4 USP1 NBN RAP2B CENPQ FBN1 CXCL10 MSL2 DOCK6 MUTYH WASHC4 SEC61A1 GYS1 MCM7 ARSB RAB8B ZNF302 OIP5 CDV3 RPA1 POFUT1 SFXN1 SUB1 CHPF2 ERCC8 LSM7 XBP1 ZNF528 DNPEP THOC6 ATP6V0E1 EIF2S2 GGPS1 INPPL1 ALDH3A2 CTBS DHX35 G0S2 HOXA7 NFKBIA PGD RPL5 NID2 MGST2 TBL2 SDHC PSRC1 ATP7A FKBP11 PPFIA1 MRPL24 RPS8 B4GALT4 LAMTOR3 CANX SRSF10 AGBL5 TUBB6 MDK UPP1 MGAT1 LAMC1 MAP3K6 CORO1C PDCD2 UBR5 SAP30L HOXA1 SPAG5 HS2ST1 TMEM45A MAP4K4 AHCY PLOD3 TMEM87A COLGALT1 IRAK1 DVL2 CHCHD3 MLH1 RFC3 UEVLD VGLL4 H2AX NUP54 COL1A2 CROT CALN1 MEPCE OSBPL9 MAPKAPK2 VPS54 STC1 IMPDH2 PTPN1 CLNS1A DDX21 QSOX1 AFF1 ZNF419 FANCG ENTPD1 NIP7 GTF3C3 DCPS IRAK4 LTBP1 IFNAR2 HEBP2 PTMA ZNF606 RPL27 TRIP10 MTF2 HNRNPAB EIF4G2 COL5A2 ADNP PECAM1 NCOA3 ZCCHC10 HNRNPH1 PAPSS2 CDC25B TXNRD3 UTP18 HNRNPC KHDC4 MEX3D MED14 CAP1 SNAPC1 ATPAF2 ZKSCAN5 LTBP3 ZMYM4 ITGB1 DERL2 SEC61G TRIB3 COIL DBF4 MYBL1 HEATR3 EMC1 CCDC47 PPP1R14B RBM38 RRM1 COL3A1 CTSA SDF2L1 RRP8 DNAJC1 IER5 NT5DC2 GPNMB FUS EMG1 BCAT1 DDX5 CALR MRE11 RBBP8 ANGPT2 RPL36A MID1 PHB1 MYO1E MKNK2 YTHDF1 TSPAN4 KIF20A SNAI2 TIMM8B PTPN2 CD86 BRIX1 RTP4 PGPEP1 MFSD1 NFIC SNRNP200 STAM2 MED20 TAF7 EGLN1 RBCK1 GBE1 HMBS PLOD1 TRABD SF3B1 NOX4 ZNF207 UBA2 LMNA ZKSCAN4 TMED1 MUS81 FCF1 ABHD4 EEF1G ZFAND3 RPS20 SLC25A17 HCLS1 SERPINE1 RNASEH2A SNX5 EDEM3 PIMREG ATP6V0A2 POLR2J PSMC3IP WRN KIF14 SERBP1 YIF1A ATG4A GMPS RAB9A SAP30BP TMEM38B VAT1 LUM CD93 RPLP1 MSRB1 TIMM13 ITPKC MKS1 KIF22 IFT52 PSME2 CD164 TMF1 GINS1 TARBP2 SEC13 CENPM PSMD9 ZNF20 HAUS6 IRF7 RPL8 ABHD14B LSM14A ASAH1 NUCB2 TIPIN KIF2C EIF4E2 STK38 MYL4 EFHC1 PANX1 CCPG1 IRF2 PUS3 CHD4 ZWILCH PTPN12 TPX2 PUM3 EIF3E HMOX1 ZBTB10 TPRKB MKRN1 ERLIN1 CD47 LOXL1 SHCBP1 SPC25 MEX3C CDC45 PSMC4 SLC39A1 TRIM24 PPIC STK17B ZNF593 ZNF432 RBM42 SLC16A1 ZNHIT1 PCDHB3 CTNND1 DUS4L ADH5 DAD1 KLHL20 MCUB RFNG STT3A NGLY1 F2R MANF ADAM10 SNRPF ANP32E PRSS53 SRRT CD2AP RFC5 PDLIM2 MTX1 S100PBP NOAZFP DCAF7 HNRNPK CEBPZ TUBB SLC35D2 TMBIM4 RBM7 SUZ12 IPO7 PRKAB1 TEAD1 CEP55 TCTN2 NDC1 DENND2D FN1 MICB HOXC4 RPLP2 HLA-A PSPH NEK9 NBPF9 SEC22A NMD3 PSMA2 SMC3 DAXX STK3 ELF2 ZNF468 PEX2 BLVRA P4HA1 MYBL2 PMF1 DIAPH1 CDCA4 SMARCA1 PCDHGC4 EFCAB14 CHIC2 LRP5 CPNE1 VASP ABHD5 HAT1 IFT81 GART MRPS18B RPL36 EGFR CUL4B DR1 PRCC MRPL40 GNS RACGAP1 TRIAP1 DNAAF5 ASF1A HSPE1 RFC2 GOLPH3 BCL7C MTERF3 RPL23 TACC3 MARCKS RPS3 NCF4 CKS1B ELAVL1 TTC31 THG1L CHD1 TWSG1 STX10 ERCC6L POLR1G IPO9 DEK PAXIP1 MRPL39 SLC75A1 C2 HAUS5 TCEA1 SMC2 CYB561D2 PPM1D ZCCHC8 P3H4 SNX6 KDELR2 RBM8A LARS1 ALG6 RNPEP IFRD2 RPS7 RNF114 SRI INTS9 ATM ACTG2 ADAM17 PCOLCE2 TNFAIP8 ARPC3 HOXD4 ITPA RCAN1 YRDC HNMT ELN TCEAL9 MKLN1 SDCBP JMJD6 SRSF9 LPCAT1 POT1 TGS1 YIPF6 ZKSCAN7 G6PC3 GSTP1 ZNF516 COA4 ZMPSTE24 IGFBP4 CENPA AIMP1 BBS9 DDX23 ZNF395 ARSJ COMMD4 TFPI NCAPH MTHFD2 SP100 MMP9 BCL10 RAE1 RPS16 ZNF430 TRA2B AKR1A1 AP3B1 CAPN7 LSM8 POGLUT2 PRR14 BANF1 TIA1 KIF15 SEC23B PLAU NUP93 SH3GLB1 PIGN SCAND1 GLB1 RPIA H2BC9 CSTF2 YBX1 UMPS LAMB1 GTF2H2 TM2D1 RPS28 RPS15A KIF23 NDC80 ICE2 ISG20 CALD1 UBE2E1 YES1
Column: pone.0020826.s002.xls-Table_S1B-Gene_Symbol

Paper: PMC3145641
